Paper: PMC5143364
Gene lists read by software from the paper's tables and supplementary files (Rummagene). Names were converted to human gene symbols, whatever the organism studied; row order is not kept.

Column: hgv201642-s3.xls-Table_S3-Unnamed_4
Caption: Click here for additional data file
Genes (15): INPP5B, IQCE, KCNJ15, MARK3, MPP4, PHLDB1, PLEKHH2, RBM14, SRCAP, SSC5D, TCF7L1, TWIST1, UBE2D4, UBP1, ZNF677
